Paper: PMC10745162
Source: Rummagene, which extracts columns of genes from supplementary tables. Genes are given as human symbols even where the study used another organism, and not in the table's order.

Column: pone.0289860.s001.xlsx-Sheet1-Unnamed_1
Caption: was conducted using custom designed primer-probe combinations were used for analysis of globin transcripts (**S1 Table**)  PCR primers and probes.Sequences of primers and probes used for real time PCR.(XLSX)  Click here for additional data file
Genes (6): GFI1B, LYN, IFI6, HBB, DAP, GATA2
